Gene lists read by software from the paper's tables and supplementary files (Rummagene). Names were converted to human gene symbols, whatever the organism studied; row order is not kept.

Genes (5): GPR143 TYR SLC45A2 OCA2 TYRP1
Column: mv-v16-1514.nxml--Unnamed_0
Caption: affected individuals from the 23 familial cases (recruited from 80 families). As shown in **Table 3**  Mutations and polymorphisms in TYR, P, TYRP1, MATP, and GPR143GeneTYRPTYRP1MATPGPR143

Paper: PMC2925902
